Paper: PMC6886175
Gene lists read by software from the paper's tables and supplementary files (Rummagene). Names were converted to human gene symbols, whatever the organism studied; row order is not kept.

Column: 12929_2019_Article_596.nxml--PRRs
Caption: is shown to block the NF-κB pathway to proinflammatory cytokine production by targeting the TAK1/TAB1/TAB**2**  EV-A71 viral proteins target PRRs and innate immune regulatorsTLR3TRIFRIG-IMDA5MAVSNLRP3GSMDTRAF6/IRAK1TAB2/TAK1/TAB1/TAB3IKKβ/p65IRF7IRF9IFNAR1ZAP
Genes (7): TLR7, TLR4, AIM2, NLRP3, TLR3, TLR9, IFIH1

Column: 12929_2019_Article_596.nxml--Targeted_PRRs_and_innate_immune_regulators
Genes (10): IRF7, RIGI, IRF9, IFIH1, NLRP3, MAVS, TICAM1, TLR3, ZC3HAV1, IFNAR1
